Paper: PMC8204536
Gene lists read by software from the paper's tables and supplementary files (Rummagene). Names were converted to human gene symbols, whatever the organism studied; row order is not kept.

Column: 41232_2021_Article_167.nxml--Gene
Caption: have led to identification of several non-HLA loci as an SSc susceptibility genes (Table **2**)  Non-HLA SSc susceptibility genes identified by the GWASInnate immunityIRF4IRF5IRF5-TNPO3IRF7IRF8TNFAIP3TNIP1TAP2NFKB1Adaptive immune responseTNFSF4TNFSF4-LOC100506023-PRDX6CD247CSKPTPN22STAT4BLKIL-12 Signaling Pathway and cytokinesIL-12ATYK2IL-12RB1IL-12RB2Apoptosis, Autophagy PathwayDNASEIL3FLNB-DNASE1L3-PXKATG5PRDM1GSDMAGSDMBNOTCH4Vascular homeostasis and fibrosisPPARGOtherNAB1DDX6DGKQPOGLUT1-TIMMDC1-CD80-ARHGAP31RAB2A-CHD7TSPAN32, CD81-AS1NUP85-GRB2
Genes (15): TNFAIP3, STAT4, TBX21, NOS2, KCNA5, FAS, BANK1, IRAK1, CD19, TNFSF4, COL1A2, TNIP1, CCN2, IRF5, PTPN22
